Paper: PMC12890453
Gene lists read by software from the paper's tables and supplementary files (Rummagene). Names were converted to human gene symbols, whatever the organism studied; row order is not kept.

Column: JCPE-53-466-s001.pdf-2-Analyte
Genes (6): IL1RN, IL2, IL6, IL5, IL7, IL4
